Paper: PMC11996864
Source: Rummagene, which extracts columns of genes from supplementary tables. Genes are given as human symbols even where the study used another organism, and not in the table's order.

Column: jci-135-164573-s325.xlsx-Fig_8D-Gene_expression_by_RT-PCR_normalized
Genes (6): NFKBID NFKBIZ IL6 IRF4 TNF IL10
